Paper: PMC9034551
Source: Rummagene, which extracts columns of genes from supplementary tables. Genes are given as human symbols even where the study used another organism, and not in the table's order.

Column: 12906_2022_3589_MOESM9_ESM.docx-0-Gene_symbol
Caption: Additional file 9. Table 8. Screenedtarget genes of CDDP for CHD treatment. In total, 65 potential target genes of CDDP forCHD treatment were identified
Genes (65): ACHE, ADRA1A, ADRA1B, ADRA2A, ADRB2, AKR1B1, AKT1, AR, BCL2, BCL2L1, BIRC5, CASP3, CASP9, CCNB1, CCND1, CD40LG, CDKN1A, CHRM1, CHRM2, CHRM3, CYP1A1, CYP1A2, CYP3A4, EGFR, ERBB2, ESR1, F7, FOS, GABRA1, GSTP1, HMOX1, ICAM1, IFNG, IL10, IL2, IL6, INSR, JUN, KCNH2, MAPK1, MMP1, MMP2, MMP9, MYC, NCOA1, NCOA2, NFKBIA, NR1I2, NR3C2, OPRM1, PGR, PPARG, PRSS1, PTGS1, PTGS2, RB1, RELA, RXRA, SCN5A, SLC2A4, SLC6A2, SLC6A4, TNFSF15, TOP1, VEGFA
